Source: Rummagene, which extracts columns of genes from supplementary tables. Genes are given as human symbols even where the study used another organism, and not in the table's order.

Genes (7): BGLAP, GAPDH, GSDMD, IL18, NLRP3, RUNX2, SPP1
Column: main.pdf-1-Empty_Cell; main.nxml--Empty_Cell
Caption: protein concentration. According to Ref. [19], Western blotting was employed to assess the samples (**Table 1**)  Antibodies for Western blottingRUNX2OPNOCNCaspase-1IL-1βIL-18GSDMDTNF-αGAPDHNLRP3

Paper: PMC10276222
